Paper: PMC6316178
Gene lists read by software from the paper's tables and supplementary files (Rummagene). Names were converted to human gene symbols, whatever the organism studied; row order is not kept.

Column: biomolecules-08-00176.nxml--Protein
Caption: to an increasing number of classical and non-classical mitochondrial proteins (see Figure 1d and **Table 2**)  CyPD binding partnersANTATP5PBATP5PDBCL2C1QBPCNPDNAJC15ERKGSK-3βHKHsp60Hsp70Hsp90MST1mtCKOCSPp53PiCPPARαSIRT3SPG7STAT3Tissue kallikreinTRAP-1VDAC
Genes (13): ATP5PD, HSP90AA1, SIRT3, SLC25A3, DNAJC15, C1QBP, BCL2, STAT3, ATP5PB, CNP, TSPAN10, MST1, SPG7
